Paper: PMC10353998 (part 16 of 25)
Gene lists read by software from the paper's tables and supplementary files (Rummagene). Names were converted to human gene symbols, whatever the organism studied; row order is not kept.

Column: 41467_2023_39965_MOESM12_ESM.xlsx-RI_WTvsR634Q-Unnamed_1
Caption: and exon skipping events 277 compared to 536, respectively, Supplementary Fig. 4g–i, Supplementary Data **9**  Supplementary Data 9
Genes (2335): POR, ZKSCAN1, CD276, FBL, CCAR2, SMTN, RAB15, HRAS, HECTD3, SH2D3A, DET1, TRIP6, ZSCAN21, DDX46, RCCD1, NNT, CHCHD7, PLEKHG3, DVL1, DDIT3, TDRP, SAMD8, NIP7, LIMS2, UROD, MCOLN1, ADAMTS10, ANK3, TBC1D20, RAB4B, TRPT1, PAF1, HLA-C, PHB2, B3GALNT1, GTF3C2, NEK9, DEDD, EPS8L2, FLNA, NSUN5, PSME1, SGCE, MCM3AP, HDGF, NOL8, NAA10, RPS26, ASPSCR1, STRA6, CIZ1, PLCD1, COMMD3, NXF1, TMEM214, KDM5D, RPS13, ZFYVE19, CHD9, TSLIG2, GRN, RALGAPA1, FASTK, CDK2, FES, PMPCA, ABCA7, EIF4A2, TPP1, NSD1, PCBP4, SYMPK, KRIT1, BCO2, NCAPD2, ACO2, PGAP1, PSMC5, TMEM259, ZSWIM7, NABP1, COG2, SUGP2, DPAGT1, CHMP2B, CCDC88A, THOC5, RPL12, LEMD3, CASP2, PPP2R3B, RPS21, DDX17, OGFOD2, ZYX, TRPV1, SYVN1, CLCC1, TRAPPC6B, CEP95, JAG1, TNRC6A, RPS27, EEF2KMT, NEIL1, EIF3B, IRF3, CENATAC, B4GALT3, ACTR3, OLFML3, EFEMP2, CCDC159, CNPPD1, OTUB1, PDZD11, RGS4, ECM1, BAIAP2L2, TMEM126B, IFT80, ARID1A, CAPN11, PCDH18, DGCR2, PLCB2, INTS11, BUD23, RANBP3, RPL38, SMOX, BAG6, HNRNPA1, HNF1A, HMGN1, WDR11, CLCN7, TRMU, SLC48A1, GSDMD, OTUD5, MFAP2, HMGN2, RCHY1, U2AF1L4, TRIM28, SELENOS, SLC33A2, MCRIP2, HAX1, CACNA2D2, BTBD3, CIT, ARHGDIA, EEF1A1, BICD2, IFRD2, NUCLEOLIN, CALM3, GRIP2, SLC12A4, PA2G4, RPS28, CAPN2, COMTD1, NKIRAS2, SMPD4, ETHE1, TATDN1, ELAC2, ARPC3, BOLA3, ARFRP1, PI4KA, G3BP1, EMG1, P4HTM, TRPC4, DHX38, RBM33, RHBDF2, DRC4, HEXA, RPS27A, DHX8, NF1, ADAM9, CDC40, TMUB2, EPN3, ATG4B, HYOU1, ITGA3, CEP104, A2M, MPHOSPH8, DUS4L-BCAP29, PLK3, MAP4K2, SLX4, PRMT5, COMMD4, COQ10A, NECAP1, DNAJC11, RPS6KB1, MARF1, ITGA2B, VARS2, RPL14, MRPL2, CCDC9B, HSP90B1, ABHD14A-ACY1, TBCA, RRP8, HAGHL, USB1, BRAF, SLC66A1, BAZ2A, ABL2, PBXIP1, GPS1, FMO4, TIMELESS, ZNG1A, MTHFD2, UCK1, HSPA9, SPATA20, CSK, PIAS3, ERBB3, WDR6, ANKRD13B, ZNF181, ELP5, TCEA2, KRT17, RGL2, LSM7, CHD6, MKRN1, MAP7D1, ZMIZ2, RPL17, KIF22, TCF7, MSRB1, MED17, PER1, PCYT2, TMEM184A, LARS1, GBA2, SRP14, NUP85, ULK3, BCLAF1, TMEM191C, CARNS1, CPT1B, CAPN1, NAA40, EIF4G1, MAP3K12, MMS19, DISP1, VPS13D, DDX19A, RANGRF, IFFO1, PTPRZ1, RAD50, CKB, ARHGEF4, SLC38A7, HPN, SNRNP48, THOC1, ATRX, IFT22, SEC13, NFKB2, STAT2, TRO, GPS2, SLC2A3, PRKAG1, GBP1, DDX52, GUCY1A1, GDAP1, USP20, WRAP53, SETD4, CRELD1, PRICKLE4, TTC3, RSRC2, SHPRH, RIPK1, POMZP3, CSRP1, GSS, MCF2L2, SLC52A2, GLYR1, ALG9, FUS, DDX39B, BDH2, CEP192, DYNC1I2, LMNA, AMZ2, TPR, IMP4, CTPS1, RELA, NBPF26, RREB1, DHX37, ATG9A, SNX16, HAAO, TAF6, IPO4, E4F1, FTH1, RPS27L, MAP3K1, GTF2H2, TAF1C, CCDC14, PDXDC1, NOL11, POMT2, GRINA, DDX51, KIFBP, HYPK, MROH1, COL9A3, ZNF3, MYBBP1A, PDGFC, CTSC, SLC3A2, RBM45, REV1, NARS1, PTK7, SLAIN2, NCKIPSD, MARK3, EEIG1, NOSIP, TINF2, DYNC2H1, MMS22L, DCAF15, SASS6, PNKP, ZNF317, KLHDC4, PKD2, ACTR1B, SMARCB1, YDJC, YBX3, FIG4, ATG4D, STAT6, RUNDC3A, MEGF6, CFH, SAFB, TYMP, ARHGAP27, AMHR2, SPINT2, PNPLA6, CELSR1, DNASE1, HINT1, INO80E, CNBP, LRRC41, P3H1, SLC7A6OS, NIT1, SEPTIN5, CD9, YIF1A, THADA, DXO, HMGA1, CRB3, TMEM161A, HDAC3, ILK, PRC1, IL32, NUP54, TMEM150A, MAPK15, CARS2, RNF123, VPS13B, SRSF5, SPAG5, CELSR3, CCDC24, HAUS5, TSPAN31, CSF3R, RGS2, WDR74, MMAB, UBXN1, CERS4, DDR1, PINK1, GTPBP2, CC2D2A, TRNAU1AP, FADS3, PPME1, PTPRS, SLC25A39, ECH1, ARHGAP9, SRSF2, MAEA, LARP1B, ANKRD13D, LRRC57, TGOLN2, PROSER3, CD22, HSD17B4, ACTR10, TMEM141, PRODH, OSBPL2, MED13L, HOOK2, BBS2, ENPP2, EXOC3, ALOX15, CETN2, NKTR, MXRA8, SIDT2, COP1, PIGS, VPS28, SYTL1, RPL10A, TAF9B, NME4, DUSP18, ZNF593, COL1A1, MRPL23, ZNF655, SAP30BP, CHD4, SLC6A9, CREB3, MFF, POMK, TMEM91, NDUFV1, RSRP1, MLST8, TSPAN4, PHLDB1, MATR3, NLRC5, ERCC2, FANCI, OAZ1, SCFD1, CEACAM19, MGAT4B, EIF2A, MAGED1, PSMA2, KCNAB2, SPIN3, NIT2, TJP2, NMRAL1, EIF4A1, ZBED11, LAMTOR5, ATG3, DNAH11, CEP350, ACAD8, DYNLL1, DNAJC4, ATP7B, SEC24C, IFT122, NOL3, CPT1C, ELF3, PLPBP, TNFAIP3, CARS1, SF3B1, REC8, USP21, UCHL1, TRAPPC4, CDC42SE1, DNAJA3, CCDC82, ABTB1, NEDD1, RPS3, ATG13, EXOSC9, EGLN2, NSMAF, GON4L, TNFRSF25, SEC23A, METTL25B, CCHCR1, CUL9, LZTR1, KLF8, EPCAM, CDIPT, TBK1, RABGGTB, COL1A2, SLC75A1, RABL6, B9D1, ZNF76, GRK2, NUBP2, BMAL1, EPS8L1, GBP3, TWF2, LCOR, BRAT1, C1orf159, AKR1C2, MICAL1, RELB, PRRC2A, ZSCAN25, IFT27, TLN2, KDM5B, INPPL1, ANXA2, CELF2, TPM4, GORASP1, COL7A1, RPL3, ZZZ3, BCL3, SEPTIN7, MAP3K7, NGLY1, LAS1L, EXOSC2, IDH3A, GPATCH2L, PSMD2, COQ8B, CDCA3, NDUFA10, METTL4, CAPRIN2, ZNF232, SEMA4B, NEIL2, MYO18A, UNC93B1, DNAJB12, NLK, MAT2B, IFI16, CASKIN2, MTA2, TSC1, MYL6B, SLC25A1, CACNA2D3, SPACA6, CDK5RAP3, SPG7, FKBP2, NFE2L1, RBM39, SFI1, TVP23C, FBXO27, EED, ECHDC2, APBB1, INTS8, CLPP, BIRC5, SORBS3, RETREG2, NUDCD1, EIF3I, SULT1A2, PPP1R12C, PCK2, METTL17, YJU2B, POLK, MYL6, EIF3M, PTBP2, SART1, RPS2, PNPLA2, VPS16, RNF40, SMARCC2, GRM2, UAP1L1, FBXW5, HTRA2, MTMR2, RIPOR1, POT1, TTC23, SBF1, ATP6V0B, ARHGEF1, NEDD4L, SGTA, NDUFB9, CALB1, STXBP2, THOP1, VDAC2, FSTL3, FNBP1L, P2RX4, SCYL1, SRRM2, DSN1, CYB5A, SSH3, HSD11B1L, RNH1, RPL18, DLG4, SLC9A6, CCDC28B, ZNF598, ISCU, ZNF266, PTCD3, NPR2, CREB3L2, GAPDH, APEX1, CSNK1G2, TSC2, CIAO1, SIGMAR1, DCXR, SNX27, ASXL1, MSTO1, CHD8, USP39, NOP53, SFT2D1, KTN1, CCNDBP1, CENPT, CDIN1, SPATA7, STX10, ZFPL1, SGK1, PTGES2, LTA4H, PAN2, SPTAN1, ASCC2, SLC39A9, SPMIP5, FAM50A, SIRT7, CAST, AKAP8L, HK1, ANKZF1, DDX47, ATOSB, ATP5F1D, KRTCAP2, RAN, COPS3, LSR, MIF4GD, COQ6, LRAT, KMT2D, ATF4, IMPDH2, AQP3, TMEM98, FBF1, RPL4, ITGB1BP1, GBA1, SKIC2, DYNC1LI1, PXDN, RPP30, ZNF12, CCNG1, PRAM1, DCTN2, TERF2, CLEC16A, DYNC1H1, ARHGAP23, SNRPA1, F11R, CUL7, ABCG4, TKFC, ACP2, MOGS, TIMM17B, SYNE1, ATP5PO, BICDL2, SHKBP1, CDCA7, TMEM94, HADHA, FBXO9, HNRNPA2B1, IQCK, MAP3K6, PSME2, AKT2, SUPT7L, KIF12, GNB2, NRP2, NUDT22, PABPC4, ELOB, BSDC1, TSPYL2, GGA3, HDAC1, MAGIX, NID2, OSGEPL1, PPIE, NICN1, HNRNPM, FLNB, PDHB, TTC8, ANXA5, MSL3, ARMC10, MRPS18A, FCHSD1, SOCS2, NUDT17, ITPRID2, MCRS1, PIGA, RLIG1, CLK4, TSLIG3C, ZNF226, SLC35H1, SLC12A6, FGFR1, SELENOP, CTSF, SLC37A4, MT2A, DYRK1B, EIF5A, EEF1D, CPNE1, XPNPEP1, SPSB3, TM7SF2, FLII, FGB, KRT80, TTC5, FAM107A, WDR90, EFNA1, POLR3GL, XBP1, GUK1, RRM2, MFN2, GMPPB, RANBP1, WDR13, STK11, GTPBP4, GMPR2, HSPA4, DDX1, MFSD8, AKNA, SSRP1, TRIM45, TRIP10, COL4A1, ADARB1, MMP11, ACY1, TNFRSF10B, RPSA, CTCF, RACK1, DDX27, VEPH1, MAGOHB, RNF213, MUTYH, ANKS3, LAMP1, STARD3NL, MYO15B, MLXIP, INTS6L, ARHGEF40, PSMD13, NAGK, PADI2, KATNBL1, YIF1B, SPDYE5, MSH5, CLMN, CDK13, CD55, MICU2, MTHFD1, BTN3A3, TNFAIP2, DOCK9, RPS18, CSNK2A1, KIF5A, WDR70, RAPGEF3, RAVER1, DHRS1, SLC29A1, TPM2, PSMC2, PPT1, NPHP4, HDAC8, NSMCE1, AXIN1, CPNE3, TRMT6, RAB11FIP1, SCRIB, HELLS, MLX, HIRIP3, DENND4C, EML3, SSX2IP, LEMD2, DDX23, ALS2CL, PARP1, HNRNPA3, DARS2, CYBA, TUBA1B, YIPF3, GRSF1, AARS1, SLC2A1, MYH7B, PTPRM, TGFB1I1, DHX57, SLC25A11, MKRN2, PTCH1, ANKRD28, PHGDH, TAB3, SETD6, ZFAND1, WDR83, ADAR, POLM, ZCCHC8, ERLIN2, BTF3, ZDHHC4, ACTG1, PLD3, GGA2, FANK1, APTX, CPSF7, MPPE1, PTPRF, CALCOCO1, ABCG1, ARRDC1, POLR3C, CDK4, ADA, PIN1, LAMA1, ACVR2B, BCKDHA, CLCN2, CEP290, TCOF1, B3GAT1, SLC7A6, TMEM208, DPF1, ITGA5, GCDH, ERLIN1, CCS, RPP21, PRKCSH, L3MBTL2, HNRNPUL1, DPM2, KIZ, RPRD1A, MRPS24, PDZD7, HDAC10, UBA52, LGALS9, SUN2, IFT88, GLYCTK, PDE4DIP, TMTC4, MTG1, MVD, NOC3L, MARCHF6, LDLRAP1, HID1, TACO1, FHIP2B, AKR1B1, PNCK, PDCD2L, MRPS22, SPRYD3, AACS, VAMP1, STMN1, PSMB10, DUS3L, GFUS, ZWINT, NDUFA11, DRG2, SREK1, ACAD10, TOP3B, TASOR2, CCN1, AEBP1, DPP3, TSEN2, NOP16, HEMK1, HAUS7, ANAPC4, DYNLT4, MAP1LC3A, SPECC1L, PGGHG, RASL10A, LDAF1, PTGS2, NUP160, SAMHD1, NAT9, AP1G1, CYP3A5, C1R, CREB3L4, SEC31B, GGH, BMI1, FAM3A, DHRS12, TMEM25, GGTLC2, ADAM17, TMEM205, LMF2, LAMB2, NOP2, AP3D1, ING4, SUN1, PPIL2, NUDT5, ERICH1, PFKL, ATF3, HPS4, OST4, ZNF711, EGFL8, MST1, CREBRF, IRF7, MED23, ARHGAP45, NDUFS3, P2RX6, CFAP20, TCIRG1, DUOX2, SAMD4A, CCNL2, CDC23, DPEP1, LIMD2, IDI1, EXOSC3, ESYT1, ABHD11, CSPP1, CCDC78, RPL9, STX16, ANKRD54, FAF2, ARL8A, IDH3B, PFDN5, HACL2, EMD, ABHD17A, DLG1, PKN1, RRAS, RAB24, MLF2, NPIPA1, KMT2E, ABCC10, GBGT1, PARN, CPNE2, PNISR, LRP1, SELENOM, DAPK1, GSTZ1, NDUFB10, XAB2, SLC33A1, HMG20B, PIGO, LAMB1, PLEKHJ1, DCDC1, SNAP23, PKD1, HNRNPU, ILF3, PISD, DVL2, PLEKHG5, TAF15, PILRB, EPHA1, PAPOLG, PODXL, ZGPAT, GSDMB, B4GALNT4, AP1G2, ABCB8, FCGRT, WDR81, WDTC1, CDCA5, ARHGAP26, INTS6, NGDN, EIF1, SGSM2, CTSL, POLL, CPSF1, KLK5, HEXD, MRPL28, ZDHHC13, WDR97, NPIPB4, EGR2, BCAM, PPP2R2A, ADAMTS1, WAC, RPS15, INTS3, SCHIP1, RBM8A, SMYD2, RABGGTA, MED12, PLOD3, UBE3A, RBM25, ARGLU1, ILF2, PMM1, TRIM22, ANO7, COPG1, DPH1, ZC3H11A, RAD9A, CHTOP, TNNT2, TTC19, PIGQ, PLXNB2, SEC14L2, ACHE, RNASEH2B, ATP13A1, TMEM185A, MZF1, FLAD1, CHD2, TMEM234, SGSM3, CELSR2, ZNF7, GSTP1, ITFG2, MAN2B1, NRBP2, MRPL20, METTL23, STAT3, DGKA, EML2, FAAH, GNB3, HARS1, PRR11, TMEM80, NFKBIA, SRSF4, EPHB6, ANXA6, RAB3IP, CYB5R2, STARD3, HSPG2, NDRG4, TMEM120A, SZT2, ANKRD36B, FLOT1, SLC25A37, CFAP119, GSAP, AAAS, RND1, MICALL2, TIE1, PTBP1, F2, PLAT, ITGA10, ESYT3, CWC15, NPHP3, MAPK7, SKIL, CUEDC1, RBM6, DZIP3, ZMYM3, MIIP, MKS1, HNRNPH3, BECN1, ASL, SORD, EIF2B5, POLD1, ARL16, COG4, RPS17, BBS1, C1orf35, ZCRB1, KLHDC9, PMEL, MAD2L2, PDLIM4, RUVBL2, ATP1A3, C19orf33, PRKAG2, RAB34, PARP9, RAB26, ARHGAP21, RAP1GAP, BOC, NAALAD2, NCK1, B2M, COASY, RFNG, MCAM, MAT2A, BRMS1, NME3, TRABD, FIBP, TFAP4, LARP4, TCF4, CAPN3, NPAS2, USP5, RELL2, HTT, FAHD2A, TEDC2, RPL7A, MTO1, MUS81, ADD1, AIFM1, TINAGL1, WDR12, PSMA4, SLC2A6, AUP1, ACAD11, ACP6, CDCA2, RNF126, SRA1, MCM9, NUP62, SH3TC2, KCP, GTPBP3, CD46, EIF3F, ZSWIM8, PDE1B, HSPB7, ECI2, DENND6B, TP53, BAP1, COLEC12, KDM3A, NUDT6, UCKL1, TK2, SYNM, CIMAP3, SPNS2, THBS1, PIH1D1, RBM3, MBD1, RNPEPL1, NDRG2, PELP1, TLE2, SEMA3B, COPS5, THOC6, TRIM33, SPAG7, NEMF, NR2C1, DNAJC2, GMPPA, GABRG2, ANAPC5, VIM, CACTIN, GALT, HSPH1, ZNF333, GNAS, DMKN, C8orf33, CHTF18, TRIM16, TPPP3, TUBB6, VPS52, SYTL3, RASSF4, EPB41L2, PIGV, STARD9, NUP88, ZCCHC18, PTMA, DENND5A, BEST1, RTTN, KLF4, CAMK1, BCKDK, ARHGAP33, CDK16, GBF1, ARAP1, PRKRA, POGZ, TAMM41, TPM1, JMJD8, CHMP1A, IGHMBP2, EFCAB14, RBCK1, RPAIN, EXOSC8, COQ8A, GNPTG, YWHAB, STRN4, PIP4P1, IZUMO4, IRF9, SUOX, ZBTB35, AAMP, IQCC, SHMT2, CXorf38, UBXN4, CNOT3, UGP2, GPT, HARS2, MAPK8IP3, WWP2, SOD2, PTTG1, RPL11, USP42, FCSK, ENO2, BCL2L11, HNRNPH1, TCAIM, ARF5, DENND4B, IGSF9, GPD2, PSMB4, RPL13, EHMT2, ALDH3A2, NEK5, CDK18, C8orf58, NBPF9, ATAT1, SIRT2, DDX41, STK16, SUSD2, NCAPH2, ATR, ELOVL1, KAT6B, HDAC7, CRTC2, IFT43, CXXC1, FDXR, VCP, SSBP4, CYP2W1, NR2C2, GCA, WHR1, COL3A1, CEP131, CNKSR2, PLEKHA1, ALAD, RALGDS, QARS1, APEH, SRRM1, MAMDC4, TRPM4, MROH6, ITGB1, BLTP2, ATRIP, SSR4, PITPNM1, XPO1, CHKB, IFT140, NPM1, PRR14, PTP4A3, LARGE1, PGAP2, SPEG, MARK2, RIOK3, GABARAPL1, MYL7, P3H3, MITD1, SELENBP1, ASAH1, PNPLA7, CTU2, GARS1, RNF214, GALE, OGG1, NBEAL2, S100A13, KRT8, ABCD4, QKI, ARHGEF16, PTDSS2, MED8, TOX4, BTN3A2, DDX55, HNRNPC, OCIAD2, HSF1, MRPL49, POLR1C, ATP5MC1, RPS20, ARHGAP35, EWSR1, MYSM1, NDUFS2, MCRIP1, EME2, ESRP2, WDR48, NDEL1, CPLANE1, PDCD6, CLK3, RPS7, NELFCD, RPL18A, WDR45, ACAA1, PSMD8, TAF1D, ZMYM2, ARID5A, SUPT6H, RINL, DIABLO, FLT4, MTMR11, WDR24, CMYA5, TRPM7, CTSA, SRSF1, MYL3, COPB2, AQR, ZFYVE26, FAHD2B, LLGL1, DDB2, AASS, LPCAT4, STX4, DGCR8, NPRL2, PPP4C, AFTPH, FMNL1, TBC1D25, CCDC125, DMTN, UBXN6, LMBR1L, RMC1, ZNF383, RHBDF1, HIP1R, CLN3, CDK20, ATAD3A, SEPTIN4, CC2D1B, SRSF7, PPP1R12A, ARF1, ROBO3, FAM76B, RPL10, PSRC1, HSF4, ARHGAP32, UBE2T, CCDC57, TMX2, PPP1R16A, PHPT1, PSMD12, CHMP2A, PSMC3IP, EFCAB12, FAN1, NUP35, TPP2, PSMC1, IKBKB, SALL3, DPH7, PIP4K2C, XRCC1, PHF7, BTBD19, BRD2, SCN1B, CNST, TECR, EFTUD2, MAP2K2, EXOC7, ADHFE1, TMEM41B, KLHL21, FANCA, TMEM106A, ZFP62, CLUH, DDX11, USF2, MKNK2, CTC1, SIPA1L1, RASGRP2, POLR2G, TNS2, RPS10, PPOX, NUMA1, PRR19, GIGYF1, REPS1, TIAL1, RUSC1, SLC44A2, STOML2, PHIP, GAK, RTF2, SKIC3, MRNIP, CYP2C8, MRPL52, GET1, HSPD1, NAA25, MCM7, SKP2, OGT, ABCB6, MFSD2A, IDE, CUTA, USP34, NISCH, CENPX, ZMYM5, ACBD5, JMJD7-PLA2G4B, AMD1, C2CD2L, KIFC2, NPHP1, HSPE1, HNRNPL, CNTROB, TEPSIN, HERPUD2, ISYNA1, MBNL2, PHYHD1, DOCK6, FAM135A, PRPF39, ADGRD1, MAPKBP1, PHF19, MAF1, TBCE, RAB7A, PYCR1, IFT172, RBM5, PQBP1, EXOC3L1, MAP2K7, EHMT1, EIF2B4, NFATC4, MTHFR, KDM5C, SMARCA1, ATP6AP1, EYA1, MYO1F, LAG3, THAP7, RPL19, DECR2, GPAA1, PIDD1, POGLUT2, ZFC3H1, NEK8, CLU, DPP4, NSG1, INVS, KAT8, EIF5, CAPZB, RSL24D1, ZNF10, MACROH2A2, TSTD1, SMARCD3, ZDHHC12, TMEM176A, TARDBP, DBNL, MYRF, RNF220, SLC50A1, MAN2C1, GLS2, UBR1, TSPAN17, DERL2, CD151, RPAP1, CLK1, RGS1, WHRN, NT5C3B, TTC14, RHOT2, GTF2F1, CLPTM1L, TRAPPC11, CACNB3, CRIP2, DDX5, LRTOMT, MBP, YARS1, PPP2R1B, GRB7, TTC31, CBARP, MIB2, ZNF714, FBRSL1, UBE2D3, EFCAB7, NSMF, TAPBPL, ATXN2L, PRP4K, FANCG, NARF, ADM, CARM1, PAXX, RIOK1, NPC1, USP14, VMA12, CNTN2, EPC1, SREBF1, MRPL55, TNS3, RPS4X, FN1, ARHGEF18, RPLP0, AGER, NR1H3, UNC45A, SYNE2, HFE, SMIM7, MAU2, SHISA5, TCF25, PHF1, HDAC6, ARAP3, TMEM132A, MTF2, ANXA4, NEK1, ZNF160, BTN3A1, CCDC157, ZNHIT6, ATG16L2, SLC35B1, PLSCR3, ZBTB17, NPEPL1, TMEM175, PIK3CA, TMEM33, PRRG2, ZNF154, CYTH2, GSTK1, HMBS, RPS15A, LMLN, HLA-A, TCEAL4, NAALADL1, NUCB1, TMEM107, EDC4, NACA, UPF1, UQCRC1, CCDC90B, TANC1, MTA1, MYO15A, ACAD9, UBE2Q1, SLC22A5, SCARB1, SNX15, HCN3, NEURL4, EIF3G, RAD54L2, CERS2, AMBRA1, MTX1, MAP3K14, IL17RC, TRAF5, MOSPD3, SNRNP25, AKIP1, TRA2A, ZNF577, CYB5D1, PCCB, EIF3E, ANKHD1-EIF4EBP3, OBSCN, PHC1, ELMO2, NUP214, CCDC183, UBC, PRPF40B, RABEPK, MRPL4, PNP, MRRF, C1D, JTB, DUS1L, FZD6, CDC37, SNX32, GTF2H2C, MEN1, SNX17, DDX3Y, GPC1, KIAA1671, UBQLN1, PPP1R35, RNASEH2A, DPP7, RPS16, HADH, PSMD10, MYH11, USP16, ZC3H18, UQCRQ, CRACR2B, GATM, RPL8, ORC2, ZFAND2B, MPDU1, FTSJ1, CLEC2D, TMEM116, ALKBH6, SERAC1, NT5DC2, MAPK10, RRP12, EIF4G2, EPN2, SLC27A1, PFKM, MOK, SETD5, PPP2R2D, KRI1, ZNF276, DGAT1, POMT1, SLC26A6, CTSH, FSCN2, SETMAR, ILKAP, DEF8, STAT5B, REXO2, EIF3D, MINK1, RASSF7, UHMK1, NHERF4, NONO, BIRC2, BHLHE40, E2F4, ADAMTSL1, DNAJB1, ULK2, SH3BP2, NDUFA5, LIG3, CHRNB1, SIRT6, SYCP3, PACS2, PLAGL1, PTPN18, SAT2, DMAP1, SLC5A6, HCFC1R1, FXYD5, ERCC3, TTLL3, METTL5, MYO9B, LIN37, PFAS, SLC20A1, ADGRB2, LAT, KCNMA1, ABCF3, TRPV6, ENTREP1, CANT1, PCNX2, TRIM66, RNF167, SRP54, WDR73, PEX1, AMT, STX18, NCOR2, AHCY, DDX56, CCDC136, HNRNPLL, RNF207, GRHL1, SEPTIN3, LLGL2, DNAJC7, SULF2, MBD6, DNM1, TMEM222, TMEM147, MECR, PLEKHH2, PLK2, PRDM5, CTSD, CYP51A1, KLHDC2, KDM2B, TRMT1, TMSB4X, SCRN2, PPP2R5D, ACADVL, KDM3B, SLC2A4RG, KRT18, VARS1, GOLGA2, PPP1R8, PDPR, MPDZ, PORCN, CROCC, BRD9, MSL1, AK2, ANKRD11, PCBP2, KATNB1, ZNF300, CCT8, ABHD16A, NBPF12, RPL13A, LRCH4, TMED9, COMMD7, MPV17, PTPN6, MED25, DKC1, MFAP4, GLG1, TIMM10B, TRIM41, CCDC180, G3BP2, KIAA1217, GET4, PCSK7, ATXN7L2, GTF2H4, ARSA, PABPC1, XPOT, FMO1, AQP10, QTRT1, CCKBR, RPS6KB2, HELZ2, ITGA7, SDC3, ATP13A2, NEU1, BCS1L, MOV10, CAPN12, KCNH2, PHF12, EFHC1, PLSCR1, AMDHD2, DBN1, PIGH, DDX24, PWWP3A, MTUS1, MOB2, RPL37A, POP5, TPCN1, TUBGCP4, IGF2R, THUMPD1, WDR19, GPATCH4, SCAMP2, TMC6, EPSTI1, RPL28, TCF3, ZNF446, NDUFS7, FDX2, C6orf136, MORF4L1, C1orf174, ARL6IP4, ELP1, CDK10, REX1BD, DCAF11, CACNB4, WBP1, CTNNB1, CD82, ZBTB21, GTF3C1, RPL31, ZFP69B, PHB1, PRIM1, FGG, TBC1D10A, ATAD3B, VPS51, GLA, ABCA2, DCAF13, LUC7L, CREBZF, CARD8, CYB5R1, ZDHHC5, ECSIT, KHDC4, MAN2A2, MAGED2, RHOC, LIME1, HGS, PIK3C2B, PSEN2, JAK1, NADSYN1, ADCY6, CNPY3, GGNBP2, DALRD3, ACBD4, MANBA, TSNAXIP1, MIER1, FAM241B, CEP170, PABIR3, FBXL6, FXYD1, DCTN1, PPP1CA, ASIC3, LYPLA2, RUFY1, KPNA2, TDG, PLPP5, FTSJ3, CBLB, CSNK1D, HEY1, PHKG2, COX4I1, TEFM, KDM6A, UBA5, SNRPE, TRMT13, CFB, WDR55, KCNH8, VPS26C, NPEPPS, CTSK, OS9, DDX39A, SEC14L1, EIF6, SF1, RHBG, PREB, OCEL1, QRICH1, FMO5, PLD2, SLC10A3, CYP1A1, CAD, PPP5C, PLXNB1, SHFL, EEPD1, TMEM218, SF3A2, STAR, P4HA2, H2AZ1, NR1H2, POLG, USP15, LONP1, RBMX, ARSJ, DNHD1, NAPRT, DHPS, POLR2I, YKT6, PPIG, MYD88, DRAP1, FARSA, KLC2, FZR1, BLVRB, IL11RA, OBSL1, N4BP2L2, TIMM21, GIT1, DUOXA2, ZNF692, RMND5B, DRC12, AP5Z1, TROAP, NT5C, AZIN2, NMT1, ATP6AP2, APBB3, RPS24, CEP120, CTDNEP1, TNS1, STUB1, UNC119, ORMDL1, RGP1, TJAP1, NECAP2, NAGPA, FAM219B, TFG, DPP9, KIF5C, NCAPG2, PRPF31, PRMT2, SLC25A3, POLR2E, CENPV, SCARB2, POLE3, ALKBH2, AKT1, RASGRP4, PCYT1A, STING1, RPS9, FXYD7, PML, SCLY, L3MBTL1, RPS11, NECAB3, COPA, AVIL, EOGT, ELMOD3, SLC41A3, VPS37A, CCNK, H3-3B, RAB37, DLG3, DNAJB2, CDK11A, MARS1, ZC3H14, STRADA, KANK1, USE1, RGS12, ENDOV, CSTPP1, PSMC4, ITGB4, STK40, ADSL, SH3TC1, MPIG6B, DVL3, KIF2A, RAD23A, RNF44, EPHB2, FXR1, PLPPR3, NAPA, TGFBI, USP11, PSMD4, LRSAM1, CIRBP, TUBGCP6, KRABD2, RPGR, RBBP7, ITSN2, DNMT1, C9orf72, TRAF4, NOP56, FAM133B, CHCHD5, B4GALNT3, NDUFAF7, ACTB, TRIM2, PPM1M, PSMA1, WDR46, GDI2, KIF1A, CLTCL1, SARM1, RAD52, MAST2, DGKZ, PPIA, PTPN21, SERPING1, NBPF14, HDLBP, BRF1, UVSSA, CERT1, LZTFL1, TSFM, RGL3, NT5C2, PRX, G6PC3, GNL3, PITRM1, CFAP298, CRYAB, RNF215, PNPT1, RENBP, ST3GAL1, SMARCE1, ATG16L1, TBL3, MFN1, KPNB1, TRIM69, MTCH1, MACF1, MDK, PICK1, ZNF653, RMP64, OXA1L, CCNB2, SETDB1, VWA5A, METTL3, SSB, SLC47A1, SPOCD1, TUBA1A, KAZN, RWDD2B, UBL5, COL6A3, IBTK, NUDT8, PIGT, DDX3X, BAX, NELFE, RPL30, NEXMIF, RPLP1
